Gene lists read by software from the paper's tables and supplementary files (Rummagene). Names were converted to human gene symbols, whatever the organism studied; row order is not kept.

Genes (8): MMP2 MMP9 PTGER2 PTGER3 PTGER4 PTGS2 TIMP1 TIMP2
Column: pharmaceuticals-16-00103.nxml--Oligonucleotides

Paper: PMC9866887
